Paper: PMC10312785
Gene lists read by software from the paper's tables and supplementary files (Rummagene). Names were converted to human gene symbols, whatever the organism studied; row order is not kept.

Column: nihpp-2023.06.16.545343v1.nxml--Gene_ID
Caption: genes were CDCA3, SMC2, a novel gene (ENSALGALG00000050836), an uncharacterized gene (LOC107054158), and SPAG5 (**Table 2**)  10 Most Underexpressed Genes in the RNA-seq transcriptome of chick choroids treated with 1.5 mM PAPA-NONOateCDCA3SMC2Novel geneUncharacterized LOC107054158 (predicted)SPAG5 (predicted)SLC7A14RRM2DGUOKCDK1CD36
Genes (7): CD36 CDK1 DGUOK RRM2 SMC2 SLC7A14 CDCA3
